Source: Rummagene, which extracts columns of genes from supplementary tables. Genes are given as human symbols even where the study used another organism, and not in the table's order.

Genes (587): HMMR SH2B3 CETN3 TAX1BP3 NDST2 EPHB3 RPS12 GPR39 NUDCD2 CYBRD1 KIF13B MKKS HPGD CHI3L1 VSNL1 SPRR2E HS6ST2 TMEM125 NCF2 DMKN CAPN14 NDRG4 COTL1 NRSN2 CCNB2 HMGN2 MXRA7 RPS3 ABCC3 PRAC1 RUMY1 CLXN SEC11A CCNJL GTF2B SYNPO TMPRSS4 ECM2 ANXA1 ABCA5 RPS15A SLPI FRMD8 CLDN4 GPSM2 ZNF83 PALMD TXNDC17 MELK GATM BSPRY RSPO4 LMNB1 TRAM2 SOWAHB TRERF1 SULF2 TPM2 ZNF22 UQCRB GGPS1 RPS6 KRT6B MT-CYB RPL15 OFD1 SPRR3 SRPX TGFB1I1 ANTXR1 CDH13 RDH13 BICD2 ZNF117 PERP DPH5 KIF2C ERGIC3 DPP9 NOCT CENPE SLC35B4 RPS20 GMPR2 MDGA1 DRC8 TOP2A AP2B1 BMP1 VSIG10 PRSS12 SSPN CAVIN1 CYB5A DZIP1 ENC1 CPAP AURKB MAN2A2 HAUS4 HDHD2 AOX1 HMGA1 FAM216A CEP55 HES2 PRDM1 LFNG RAB11FIP1 CLDN11 AIG1 CPT1A ZNF618 DDOST CLU PAQR8 SLC19A2 CFH ZFHX3 XTBD1 RGS12 CDCA8 COL4A6 TCF7L1 RPL5 ANPEP NEMP1 PFN2 IGFBP2 FAM53B NCAPD2 ALDH3A1 BBIP1 GAL3ST4 TRNP1 B4GALNT3 TGM5 NUSAP1 HAUS7 ASIC1 ZNF276 ECE1 TACC2 ELAVL2 CLCA4 CDC25B MYH14 RBFOX2 FKBP3 PIMREG TPGS2 DSC2 SPARC PCCA NOD2 SFRP1 CCNA2 MPZL1 SUPT5H BIRC5 TTC9 UBE2C DEPDC1B LDLRAD3 IL27RA MAP3K7CL DLG4 CWH43 C1orf74 YBX2 ATP6V1G1 NECTIN1 ASS1 FANCF ADSL FJX1 NEDD4L SLC25A4 ZNF394 KLK7 PDSS2 ANLN UACA IMPA2 AJUBA SORD UQCRHL MKI67 DNAJB1 METRNL CWC27 TIPE3 DEPDC1 ACSL1 C18orf54 VEZF1 COL4A2 OARD1 KIF11 HTRA1 ITPK1 PRR5L R3HDM1 RPS23 HADHA SBSN SRGAP3 CHRAC1 KIF20A RPLP0 PMM2 FSTL1 DNAJC18 C2CD2L HOXA10 ZNF608 DLL1 BAHCC1 CSTA CENPA RBMS2 COL1A1 MT1E RPL22 IL1RN PLK1 FHL1 NIPAL4 A2ML1 ADARB1 CEP70 TFCP2L1 FOXM1 NGFR SMC4 DDX24 PLTP NCAPH NOTCH3 ZBED11 CDKN1A G0S2 ACY1 CKLF TWSG1 CSTB SRP9 PROSER2 FCGRT LRATD1 LRIG1 ULK2 AGBL5 GPR15LG RIPK1 NUF2 OBSCN PCK2 ZNF362 OSBPL5 GAS6 RAB29 SLC43A3 EIF1AD SCARB1 EXT2 ULBP2 LGALS1 KCNQ5 SGCE ALDH3B1 PHGDH HIKESHI GRHL3 KREMEN1 CDKN3 IGFBP7 CAV2 GPR176 PCDH1 PEMT PLEKHA4 AURKA MACROH2A2 HADHB SPRR2D GLT8D2 BUB1 DNAJA4 RPL10A PRC1 ANKRD22 RRAGD HDGF SH3BGRL SOX9 SNAI2 RPL21 ZNF750 CHEK1 GLUL PNRC2 ARHGEF10L PTGS1 MICOS10 SLC38A12 CLDN1 ERAP2 FKBP9 ENDOD1 ASPH DPYSL2 PHLDB1 NUAK1 FBL CC2D2A DTX4 SLC39A2 VIM IER5 NFIA DLK2 NPLOC4 ZNF365 MCAM CENPF EPHB2 CCBE1 SMARCA1 TIPE1 CACNB1 PCSK9 COL7A1 SPOP NINL CYP4V2 SACK1D CHMP3 AP5Z1 NADSYN1 SDC3 ELOVL4 RBP1 PTMS DMAC1 TSPAN10 UBE2S LAMB1 IGFBP4 NFIX ARHGEF4 ADGRG1 GSS C12orf75 LCN2 LY6E TROAP RAP1GAP RHCG RMND5B KCNMA1 TBC1D1 COA1 PI3 RBPMS OPN3 OAT SCEL SPRR1A STARD13 GALNT2 KREMEN2 IKBIP CAV1 LIPA NDRG2 GALNT10 SLC8A1 YBX1 ZNF600 FADS1 TNFRSF21 EEF1A1 ATP6V0D2 BIVM SULT2B1 COL12A1 FBN2 IL11 FN1 MEST FHIP1B GCH1 KRT8 S100P CIT SAE1 ATG2A ADAT2 TUSC3 APBB2 KIF20B CPT1C LRAT ERAP1 TP53I11 NEK6 SUCLG2 PTCD1 RPL18A GJC1 IL20RB FLOT2 NFIB TSPAN5 KLK10 RCN1 CRABP2 MT-ND2 LOXL2 NPM3 LRP4 ALDH3B2 EIF2D FADS3 TPX2 SNRPA PARPBP PHF19 SLC25A6 ZNF395 TNS3 TYW3 SIRPB2 ERVMER34-1 ASCL2 ZNF841 IPPK ITM2C ATP6V1C2 IQGAP3 MOB3B SERPINE2 RPL13A HSPB8 LLGL2 TAF8 S100A8 PRR11 ATXN10 PCNX3 PTTG1 PARP1 BUB1B LYPD3 EFEMP1 CTAGE4 TJAP1 MYO5B C1orf198 PM20D2 NEK2 FAM25A GPNMB RNF212 SPINK5 MAD2L1 CLMB SMARCAL1 ARHGEF19 ERMAP TSC22D3 IVL SCARA3 MEX3A ANP32A CRYAB SMIM11 BCAM CDK1 SDCBP2 MFAP2 DIAPH3 ATG9B FBLN1 KIAA1671 STMN1 TM4SF19 ARL6IP6 FZD2 CRIP2 SLC5A1 MID1 SKA2 COQ7 NXF1 CDK14 RHOBTB2 FUT3 JAG2 AXL HOXA11 NAP1L1 ATP8B2 FA2H PLK2 KLK11 BLNK SLC1A3 PHLDB3 FABP5 SPATS2 FZR1 SH3GLB2 SH3KBP1 GRIN2A HID1 CCDC25 PDPN SERPINB7 EPB41L2 CCDC80 RPS25 SERPINB2 TTK ASAP3 ADGRF4 GRAMD2B FKBP5 GLIS2 GRAMD2A MREG BPGM CCNB1 BGN DECR1 COQ2 CDCA7L CYYR1 CA2 NECTIN4 LHFPL6 STBD1 ALDH7A1 CNTNAP1 RPL23A NDC1 SLC7A5 AGR2 KCNAB2 CMBL KIF4A SLC25A25 SPRR1B BMP2 LTBP2 PROCR TEAD4 C4orf46 HK2 TSPAN4 VPS18 UBTD2 IGFBP6 RPL7 MMP2 ZNF738 ARHGAP27 TCEAL4 WNT5A PGBD2 PEG10 SKP2 GPAT4 POLR3GL CDC20 RPL3 SPAG5 CDC25A H2AZ2 TJP2 RPSA2 TM4SF1 SGCB PRCP RUMY2 CTNNAL1
Column: NIHMS1688779-supplement-Supplementar_Table_S1.xlsx-Day_14L_vs_Basal-symbol
Caption: genes involved in mitosis, epithelial differentiation, translation, cytoskeleton, and cell adhesion (Supplementary Fig. S1, **Table S1**)

Genes (563): NDRG4 KLK11 MYO5B JAG2 PSPH LRP4 XTBD1 TTC9 IQGAP3 RPL10A LHFPL6 SSPN KCNC4 CCNJL PTPRM SIRPA GGPS1 ADISSP UBE2C ATXN10 DDOST RPS18 ECM2 CLMB SCEL TJAP1 ATP6V1D HMMR NPM3 SMURF1 DMAC1 DLX5 FTSJ1 DSC2 THBS2 USP54 IGFN1 SLC13A3 BSPRY FABP5 COL18A1 HADHA HPGD SLCO4A1 RUMY2 PHLDB1 RCN1 WNT5A LLGL2 CACNB1 CMBL CLDN4 RUNX1 IL20RB EIF4A2 RPS12 OPN3 SMIM11 CCNB2 CEP55 FKBP9 TGM5 SUMF2 MICOS10 CDC25B UQCRHL FN1 SLC1A5 C1QBP COL12A1 ADARB1 SPRR3 HDGF PLTP AREG UBE2S ZBED11 TMTC3 IGFBP4 EPHB3 RPS6KA2 SIPA1L2 ADSL GCH1 MRPS16 C1orf74 SLC7A5 B4GALNT3 ERF MKKS CFH RBM6 PRC1 ALDH7A1 GLIS2 CEACAM6 MXRA7 PRR11 KIF2C CNGA1 NUSAP1 MT1E SLC8A1 SEMA5B ARAP2 FOXM1 RAP1GAP FHL1 CTNNAL1 TMEM117 ASS1 SPARC BPGM SYNPO SDHD DLK2 CCBE1 PTMS RABEPK TMBIM1 GALNT10 SORD ERBB3 LCN2 HMGN2 RPS6 CDK5R1 SH3BGRL ADGRG1 PIGY ERAP1 CLCA4 S100A7A ANKS6 GLT8D2 CDKN1A PALMD TMPRSS4 ZNF841 CYB5A ALDH3B1 PLD1 MED20 WARS1 SLPI HES2 CBS MREG NQO1 BLNK SDCBP2 SLC3A2 SULF2 SPRR2D QSOX2 ARL6IP6 ATP6V0D2 RPS3 CYP4V2 SLC39A2 DNER SMARCA1 NECTIN4 A2ML1 TP53I11 CENPF PRAC1 NPEPPS SOWAHB GSN RUMY1 CCDC80 SERINC3 PLCD3 ALDH1B1 RPL5 ERGIC3 ATL2 MEX3A PHGDH SERPINB7 NOD2 DMKN COL4A2 RPL13A SOX9 ST6GALNAC4 SULT2B1 SFRP1 PSMG1 LIPA RPL4 BGN NRSN2 COA4 LAYN RORA PHF14 EEF1A1 TAX1BP3 AP2B1 ARHGAP27 RPL23A SPRR1B THAP12 DZIP1 LHX6 ASIC1 FAM25A PROCR GPNMB SPINK5 NEK6 AIG1 PEMT SACK1D PROM2 CSTA MT-CYB TEAD4 ACSL1 GALNT2 FADS3 MKI67 SEC11A ADGRF4 ABTB3 POLR1E ADAMTS1 ARHGEF10L MLPH GRHL1 PGLYRP3 PGD TMEM237 RPL7 ITM2C PRSS12 IGFBP2 CDKN2A HTRA1 ADORA2B C2CD2L CNTN3 NIPAL4 COTL1 SERPINH1 HID1 ZNF143 ANKRD22 FBXO2 PROSER2 TSC22D2 FBXW7 EIF2D GLUL FAM216A FZD7 KCNQ5 RSPO4 IER5 EFEMP1 COL7A1 WSB1 FZD2 CDC42BPG TFCP2L1 PIGP SLC43A3 HSPB8 RPSA2 GRAMD2A CC2D2A TXNDC17 MGAT4A CHMP3 ANLN CGNL1 NCF2 DKK3 TCEAL4 RPL21 TROAP PPP2R2C RPS25 GAL3ST4 IVL KIF20A ERVMER34-1 ALDH4A1 ATP6V1G1 KDM5D CAVIN1 CEBPD AURKA OARD1 IL27RA ELOVL4 TRNP1 PIMREG ATP6V1C2 HOXA11 SMARCAL1 EPB41L4B HADHB INSR RCCD1 KDM3A ARHGEF7 SLC16A5 STX1A MOB3B CCNB1 INTU BCAM AXL FSTL1 KIF13B IDS TXNDC5 ARHGEF19 CSTB C1RL PLEKHG5 TM4SF19 LRAT GPCPD1 NETO2 CPAP PCK2 WDR37 PRCP PSAT1 ITPK1 GMPR2 CDKN3 SLC25A6 SBSN COA1 SH3GLB2 COL4A6 PNRC2 DNAJC18 TIPE1 TMC7 RHCG DENND11 RPL15 ZNF83 PI3 ANAPC16 CARD14 ECE1 APMAP TACC2 TRMT5 SCARB1 TIPE3 SIRT5 RGS12 PCDH1 FBLN1 PFN2 TSC22D3 MYH14 OFD1 PNPLA4 DEPDC1 ARLN TRAM2 CLXN ATG9B RPL18A CHRAC1 SUPT5H NINL SDHAF3 MT-ND5 IPPK KRT8 RASSF5 PLEKHA4 AJUBA CTBP2 DLL1 FUT3 NFIX MT-ND2 SPRR1A NFIB SLC25A13 IMPA2 COL16A1 SGCE RBP1 S100A9 SAP30L NUAK1 CNTNAP1 DDIT4 TADA3 MRPL50 TPM2 ATG2A ANTXR1 NKTR DNAJA4 GAB2 NOP53 GK AP5Z1 UBTD2 BMP2 PCCA TOP2A TSPAN4 ASCL2 CCDC25 ABI1 RRAGD SHMT2 METRNL NDRG2 TNFRSF21 GRIN2A RASA4 SH3KBP1 PDPN PLK1 SNRPA YBX2 S100A8 CWH43 SCARA3 FKBP5 LNX1 SPNS2 GPSM2 SLC5A1 SKA2 TRPC4AP TM4SF1 CHI3L1 COL1A1 EPHB2 LRATD1 CLDN11 IGFBP7 RPL3 SERPINE2 CDC20 GAS6 CAV1 FANCF JAGN1 LAMB1 OBSCN OAT MACROH2A2 RPS23 MPZL1 BLCAP SKP2 VSNL1 ARL4A CDH13 MCAM CNN2 PRSS3 KRT6B TPX2 EIF3L SPOP MARK3 ACY1 ZNF22 ANXA1 TGFB1I1 SERPINB2 TTC32 PDLIM4 TSC1 LIPH ACADM NECTIN1 KLK10 DLG4 PERP KLK7 HAUS4 LYPD3 AMPD3 CEP70 TJP2 ERO1A NUDCD2 ARHGEF4 ABCA5 VPS53 CA2 ALDH3B2 MMP2 LY6E KCNAB2 ADIRF ICAM5 ZNF365 PTPRJ TWSG1 CDK1 ETS2 SORCS2 NCAPD2 DECR1 ID3 RAPGEF5 FBL DRC8 RPS14 NBEAL2 ENDOD1 RAB11FIP1 DKC1 GPAT4 CPT1A CTSH IFI30 BIRC5 SAE1 RPS15A NAP1L1 S100P FJX1 RDH13 GRHL3 PARP1 HS6ST2 CCNA2 ODF2 IGFBP6 ELAVL2 ZFYVE26 ZNF395 RNF212 CAPN14 CENPA NXPE3 CYBRD1 MAN2A2 ENTPD3 SNCA IL1RN PCSK9 CRYAB AGRN ZNF117 SERPINB1 NFIA ANPEP CLDN12 SPRR2E DTD1 DPH5
Column: NIHMS1688779-supplement-Supplementar_Table_S1.xlsx-Day_17L_vs_Basal-symbol
Caption: genes involved in mitosis, epithelial differentiation, translation, cytoskeleton, and cell adhesion (Supplementary Fig. S1, **Table S1**)

Paper: PMC10760404 (part 3 of 3)
